Paper: PMC9817056
Source: Rummagene, which extracts columns of genes from supplementary tables. Genes are given as human symbols even where the study used another organism, and not in the table's order.

Column: JCTH-11-295-s004.docx-0-Gene
Caption: conducted (SNPs with p < 0.01 were considered significant), and 103 SNPs were remained (**Supplementary Table 2**)  Results of eQTL analysis  Click here for additional data file
Genes (7): C4BPA, C4BPB, CD55, CFB, CFD, CR1, SERPING1

Column: JCTH-11-295-s004.docx-0-eQTL_gene
Caption: conducted (SNPs with p < 0.01 were considered significant), and 103 SNPs were remained (**Supplementary Table 2**)  Results of eQTL analysis  Click here for additional data file
Genes (13): C4B, C4BPA, CD55, CFD, DDAH2, HLA-DQA2, HLA-DQB1, HLA-DQB2, HLA-DRB1, HLA-DRB5, MED16, SERPING1, SKIC2

Column: JCTH-11-295-s005.docx-0-Leading_SNP_located_gene
Caption: performed to screen out independent SNPs. Nine independent SNPs were chosen for further investigation (**Supplementary Table 3**)  Nine candidate SNPs selected after clump analysis  Click here for additional data file
Genes (5): C4BPA, CD55, CFB, CFD, SERPING1

Column: JCTH-11-295-s005.docx-0-eQTL_gene
Genes (6): C4BPA, CD55, CFD, HLA-DRB5, SERPING1, SKIC2

Column: JCTH-11-295-s003.docx-0-Gene_name
Caption: 1. Briefly, the genes coding complement regulatory proteins were annotated by GENCODE, Build 37 (**Supplementary Table 1**)  Genes coding complement regulatory proteins  Click here for additional data file
Genes (10): C4BPA, C4BPB, CD46, CD55, CD59, CFB, CFD, CFH, CFI, CR1
